Paper: PMC10164965
Gene lists read by software from the paper's tables and supplementary files (Rummagene). Names were converted to human gene symbols, whatever the organism studied; row order is not kept.

Column: DataSheet1.DOCX-0-Gene
Caption: Click here for additional data file
Genes (6): BAX ARHGAP24 TCEAL1 MDM2 GAPDH BBC3
